Paper: PMC9984425
Source: Rummagene, which extracts columns of genes from supplementary tables. Genes are given as human symbols even where the study used another organism, and not in the table's order.

Column: 41467_2023_36897_MOESM10_ESM.xlsx-Table_S7-Unnamed_7
Caption: assigning the most severe consequence and diverse regulatory evidence (Fig. 1c and Supplementary Data **7**)  Supplementary Data 7
Genes (224): ADARB2, ADCY3, ADCY7, AFF3, ANKRD55, ANTXR2, ASAP2, ATG16L1, ATG5, ATP10A, ATXN2, B3GALT6, B3GNT2, BACH2, BANK1, BLK, BLTP1, BSN, C17orf67, C7orf33, CARD9, CCL20, CCR1, CCR3, CCR5, CCR6, CD226, CD247, CD40, CD6, CD69, CDC37, CDKAL1, CEP43, CHST12, CLEC16A, COBL, CREM, CRTC3, CTLA4, CTSH, CUL2, CXCR1, DAG1, DAP, DCTD, DDX6, DENND1B, DNASE1L3, DNMT3B, EHF, ELMO1, ERAP1, ERAP2, ERBB3, ETS1, FAP, FASLG, FCGR2A, FIBP, FOS, FUT2, GATA3, GATD3, GCH1, GCKR, GLDC, GLYAT, GNA12, GPR35, GPR65, GSDMB, HDAC7, HECTD4, HHEX, HIPK1, HLA-DQA1, HLA-DQA2, HLA-DRA, HORMAD2, ICA1, IFIH1, IKZF3, IL10, IL18R1, IL18RAP, IL19, IL1R1, IL1R2, IL2, IL23R, IL27, IL2RA, IL6R, INAVA, INTS11, IRF5, IRGM, ITGAL, ITLN1, ITPRIPL1, JAK2, JAZF1, KEAP1, KIAA0319L, KPNA7, KRTCAP2, LRRC18, LRRK2, LSM14A, LTA, LTBR, LYRM9, MACIR, MALT1, MAP3K8, MAPK1, METTL1, MMEL1, MST1, NAB1, NCF2, NDFIP1, NFATC1, NFKB1, NFKBIA, NKX2-3, NOD2, NOS2, NOTCH1, NR5A2, OR5B21, OSMR, OTUD3, PADI4, PALM2AKAP2, PARK7, PDE2A, PDGFB, PERP, PHF19, PHTF1, PKIG, PLCL1, PNKD, POFUT1, POPDC3, PPP2R3C, PRDM1, PRDX5, PREP, PRKCB, PRKCQ, PSMG1, PTPN2, PTPN22, PUS10, PXK, R3HDM1, RAD51B, RASGRP1, RAVER1, RBPJ, REL, RGS1, RGS21, RIC8B, RNF186, RORC, RPS6KB1, SAMD9L, SBK1, SETD1A, SH2B3, SIRAL2, SKAP2, SLC39A11, SMAD3, SNN, SORCS2, SP140, SPMIP7, STAT3, STAT4, SUOX, TAGAP, THADA, THEMIS, TIMMDC1, TLR4, TNFAIP3, TNFRSF14, TNFRSF1A, TNFRSF6B, TNFSF15, TNFSF8, TNIP1, TNP2, TNPO3, TNXB, TREH, TRIM2, TRPC3, TSPAN14, TUBD1, TYK2, UBAC2, UBASH3A, UBE2L3, UBLCP1, UQCR10, USP12, VAV2, YDJC, YPEL5, ZC3H12C, ZGPAT, ZMIZ1, ZNF300, ZNF365, ZNF366, ZNF689, ZNF831, ZPBP2

Column: 41467_2023_36897_MOESM10_ESM.xlsx-Table_S7-Unnamed_16
Caption: assigning the most severe consequence and diverse regulatory evidence (Fig. 1c and Supplementary Data **7**)  Supplementary Data 7
Genes (70): ADCY3, ALDH2, APOBR, ARFRP1, ARPC2, ATG16L1, BBS12, BRMS1L, C3orf62, CARD9, CCL19, CCR6, CD226, CD40, CDC6, CENPO, CFB, CIAO1, CLEC16A, COMMD1, CTSH, CTSW, CXCR2, CYP21A2, DAP, DENND1B, DTX4, EEF1AKMT3, ERAP2, FAM111B, GALC, GCH1, GNA12, GPX1, ICAM5, INPP1, IPO9, IRF5, IRGM, KEAP1, KIF21A, LRIG2, MMEL1, NDFIP1, NF2, NFKB1, NSG2, NTN5, ORMDL3, PARK7, PDHB, PLCL1, PPIF, PRKCB, PRXL2B, RBX1, RPS26, SETD1A, SLC22A5, SMAD3, STX4, SULT1A2, SUOX, TNFRSF18, TNFRSF6B, TNFSF15, TYK2, UBASH3A, UBE2L3, YDJC

Column: 41467_2023_36897_MOESM10_ESM.xlsx-Table_S7-Unnamed_19
Caption: assigning the most severe consequence and diverse regulatory evidence (Fig. 1c and Supplementary Data **7**)  Supplementary Data 7
Genes (119): ADCY3, AMZ1, APEH, APOBR, ARAP1, ARFRP1, ATG16L1, ATG5, ATP6V1G2, BLTP1, C1R, CARD9, CCDC122, CCL20, CCR1, CCR6, CD40, CDC37, CEP43, CFAP119, CPEB4, CTSH, DAP, DDAH2, DEXI, DGKE, DHX40, DNASE1L3, DOK6, EEF1AKMT3, ELMO1, ERAP2, FDX2, FIBP, GALC, GATA3, GCH1, GPR183, GPR35, GSDMB, HLA-DMB, HLA-DRB1, HLA-DRB5, IDE, IFIH1, IFT172, IKZF3, IL18R1, IL19, IL1R2, IL2RA, INPP5E, IRF5, IRF8, JAZF1, LGALS9, LPXN, LTBR, MANBA, MAPRE1, MICOS10, MIMS1, MTMR3, NDFIP1, NEO1, NKD1, ORMDL3, OTUD3, PDGFB, PHETA1, PHTF1, PLPPR2, POFUT1, POFUT4, POGLUT1, PPIP5K2, PPP2R3C, PRKCB, PRMT1, PXK, RAB14, RANGAP1, RASGRP1, RIMBP3B, RNF40, RNFT1, RPS26, RTEL1, RUSC1, SAMD9L, SCHIP1, SEC16A, SIRAL2, SKAP2, SLC2A13, SMG7, SNX20, SP110, SPNS1, SRP54, SULT1A1, SUOX, THBS3, THEMIS, TMBIM1, TNFRSF18, TTC34, TTPAL, UBA7, UBASH3A, UBE2L3, UBXN4, UQCR10, VEGFB, YPEL1, ZFP36L2, ZFP91, ZNF365, ZNF438

Column: 41467_2023_36897_MOESM10_ESM.xlsx-Table_S7-Unnamed_22
Caption: assigning the most severe consequence and diverse regulatory evidence (Fig. 1c and Supplementary Data **7**)  Supplementary Data 7
Genes (100): ADCY3, AGER, AHR, ALDH2, ANKRD62, ARCN1, ASCC2, ATG16L1, ATG5, B3GALT6, BANK1, BLK, CARD9, CCDC116, CCR3, CCR5, CCR6, CD40, CDKAL1, CEP43, CISD2, CLN3, CTSH, CTSW, CXCR2, DAP, DCLRE1B, DENND1B, DEXI, DGKE, DNMT3B, ERAP1, ERAP2, ETS2, FAM177A1, GBA1, GCH1, GLS, GPR35, GPR65, HLA-DQB1, HOXA1, ICOSLG, IRF5, KIF21B, LAMB2, LIF, LPXN, LRRK2, LTBR, MAP3K8, MGAT3, MMEL1, MRPL20, NDST2, NRBP1, ORMDL3, OTUD3, P4HA2, PADI4, PDHB, PLCL1, POGLUT1, PPIP5K2, PPP2R3C, PRKCB, PSMA6, PTPRC, REL, RGS1, RNF123, RNF40, RNFT1, RPS26, RPS6KB1, SEMA4C, SERINC3, SETD1A, SIRAL2, SLC22A5, SMIM43, TMCO4, TNFRSF1A, TNFRSF9, TNFSF15, TNFSF8, TNIP1, TRAF1, TRIM2, TRPT1, TSPAN14, UBA7, UBAC2, UBASH3A, UBLCP1, VPS50, YDJC, ZC3H12C, ZGLP1, ZNF688

Column: 41467_2023_36897_MOESM10_ESM.xlsx-Table_S7-Unnamed_25
Caption: assigning the most severe consequence and diverse regulatory evidence (Fig. 1c and Supplementary Data **7**)  Supplementary Data 7
Genes (101): ADCY3, ADCY7, AHR, ALDH2, ARFRP1, ATG16L1, BCL2L15, CARD9, CCR3, CCR5, CD276, CD40, CDK11A, CFHR1, CLEC16A, CLN3, COMMD7, CTSH, CUL2, DALRD3, DAP, DCLRE1B, DDX39B, DDX6, DGKE, DNLZ, FKBPL, GIN1, GPR65, GPX1, HLA-DQA2, HLA-DQB1, HOXA5, ICOSLG, IRF5, KIAA0319L, LBH, LGALS9, LNPEP, LTBR, MALT1, MAP3K8, MMEL1, MUS81, NDFIP1, NFKB1, NRBP1, NSG2, OTUD3, P4HA2, PADI4, PARK7, PFKFB3, PLAU, PLCL1, PPP1R1B, PPP2R3C, PRKCB, PRKCQ, PRXL2B, PSMA6, PTGER4, PTPN2, PTPRC, PUS10, PXK, RALGAPA1, RGS1, RNASET2, RNF40, RNFT1, RPS26, RPS6KA2, SEPHS2, SGIP1, SIRAL2, SLC22A5, SLC9A4, SP140, STARD7, STAT3, STAT4, STX4, THBS3, TMEM39A, TNFRSF1A, TNFSF15, TNIP1, TRAF1, TTPAL, TYK2, UBA7, UBE2L3, UBLCP1, VPS50, YPEL1, ZC3H12C, ZCCHC10, ZFP91, ZGLP1, ZNF831

Column: 41467_2023_36897_MOESM10_ESM.xlsx-Table_S7-Unnamed_28
Caption: assigning the most severe consequence and diverse regulatory evidence (Fig. 1c and Supplementary Data **7**)  Supplementary Data 7
Genes (88): ABHD6, ADCY3, AGO4, ARFRP1, ATG16L1, B3GALT6, BCL2L15, BLK, BLTP1, BOLL, CD40, CD6, CTSW, DAP, DDX6, DGKE, DOK6, EFCAB8, ELMO1, ERAP2, GCA, GLS, GNA12, GPR18, GPR183, GPR65, GSDMB, HLA-DQA2, HLA-DQB1, IKZF3, IL2RA, IL5, IL6R, IL6ST, INPP5E, JAZF1, KIN, LAMB2, LPXN, LST1, LTBR, MMEL1, NDST2, NEO1, NFATC2IP, NFKB1, NOD2, ORMDL3, OTUD3, PADI4, PARK7, POGLUT1, PPP2R3C, PRXL2B, PTGER4, PTPN22, PYGM, RNASET2, RPP14, RPS26, RPS6KB1, SAMD9L, SCNN1D, SEMA4C, SERINC3, SESN3, SIRAL2, SKAP2, SLC22A4, SLC22A5, SP140L, THBS3, THEM5, TMPRSS3, TNFSF8, TNIP3, TOP3B, TRAF1, TTC34, UBASH3A, UBLCP1, UBXN4, WDFY4, ZGLP1, ZNF438, ZNF688, ZNF768, ZNF831

Column: 41467_2023_36897_MOESM11_ESM.xlsx-Table_S8-Unnamed_2
Caption: consequence and diverse regulatory evidence (Fig. 1c and Supplementary Data 7). The analysis identified 1**8**  Supplementary Data 8
Genes (238): ABHD6, ADCY3, AGER, AGPAT1, AHR, ALDH2, AMT, AMZ1, ANKRD36C, ANKRD62, AP4B1, ARCN1, ARIH2, ARPC2, ASCC2, ATAD3B, ATG16L1, ATG5, ATRAID, B3GALT6, BANK1, BLK, BLTP1, C17orf67, C5, CARD9, CCDC116, CCDC71, CCDC88B, CCR3, CCR5, CCR6, CD2BP2, CD40, CDC37, CDIPT, CDK11A, CDK11B, CDKAL1, CEP43, CFAP119, CIAO1, CISD2, CLN3, CNTRL, COMMD7, CTSH, CTSW, CXCR1, CXCR2, DALRD3, DAP, DAP3, DCLRE1B, DDAH2, DDX6, DENND1B, DEXI, DGKE, DNMT3B, DOC2A, EFCAB8, EFEMP2, EIF3C, EIF3CL, ENTR1, ERAP1, ERAP2, ETS2, FADS2, FADS3, FAM177A1, FDPS, FERMT3, FKBPL, FNDC10, GALC, GBA1, GCH1, GDPD3, GLS, GNA12, GPBAR1, GPR35, GPR65, GSDMB, HLA-DQA1, HLA-DQA2, HLA-DQB1, HLA-DQB2, HLA-DRB5, HOXA1, HSPD1, ICAM3, ICAM4, ICAM5, ICOSLG, IDE, IL27, INO80E, INPP5E, INTS11, IRF5, ITPRIPL1, KEAP1, KIF21B, KLHDC8B, LAMB2, LGALS9, LIF, LNPEP, LPXN, LRRK2, LSM2, LTBR, MANBA, MAP3K8, MAPK3, MGAT3, MMEL1, MMP23B, MON1A, MRPL20, NAA25, NDST2, NELFE, NICN1, NOD2, NPIPB13, NR1I2, NRBP1, ORMDL3, OTUD3, P4HA2, P4HTM, PADI4, PBX2, PDHB, PHETA1, PHF19, PHTF1, PLCL1, PNKD, POGLUT1, PPIP5K2, PPM1F, PPP2R3C, PRDX5, PRKAR2A, PRKCB, PRXL2B, PSMA6, PTPRC, PUSL1, PXK, QRICH1, RAMACL, REL, RGS1, RIBC2, RIT1, RNASET2, RNF123, RNF40, RNF5, RNFT1, RPP14, RPS26, RPS6KA2, RPS6KA4, RPS6KB1, SAPCD1, SDF4, SEC16A, SEMA4C, SERINC3, SETD1A, SF3B1, SGF29, SIRAL2, SKIC2, SLC22A5, SLC2A13, SLC35E2B, SLC5A6, SLC9B2, SMC1B, SMIM43, SNAPC4, SNRNP200, SNX20, SRP54, SSU72, STARD3, STAT2, SULT1A2, SUOX, SYNGR1, TBX6, THADA, THBS3, TMCO4, TMEM116, TMEM127, TMEM258, TNFRSF1A, TNFRSF9, TNFSF15, TNFSF8, TNIP1, TNXB, TRAF1, TRAF3IP2, TRIM2, TRMT112, TRPT1, TSPAN14, TTPAL, TUFM, TYK2, UBA7, UBAC2, UBASH3A, UBLCP1, UPK3A, USP34, USP40, VEGFB, VMP1, VPS50, WDR6, YDJC, YPEL3, YY1AP1, ZC3H12C, ZFP36L2, ZGLP1, ZNF688

Column: 41467_2023_36897_MOESM11_ESM.xlsx-Table_S8-Unnamed_7
Caption: consequence and diverse regulatory evidence (Fig. 1c and Supplementary Data 7). The analysis identified 1**8**  Supplementary Data 8
Genes (234): AAMP, ABHD16A, ABHD6, ADCY3, ADCY7, AHR, ALDH2, ANKRD65, AP4B1, ARFRP1, ARPC2, ATG16L1, ATXN2, ATXN2L, BAG6, BCL2L15, BRMS1L, C4A, C4B, C5, C5orf47, CAD, CARD9, CCDC71, CCDC88B, CCR1, CCR2, CCR3, CCR5, CCRL2, CD19, CD276, CD40, CDK11A, CDK11B, CEP43, CFHR1, CFL1, CLEC16A, CLIC1, CLN3, CNTRL, COMMD7, CORO1A, CREM, CTSH, CUL2, CXCR1, CXCR2, CYLD, DALRD3, DAP, DCLRE1B, DDX39B, DDX6, DGKE, DHX40, DNLZ, EFCAB8, EFEMP2, EIF3C, EIF3CL, ENTR1, ENTREP3, ERAP2, ERP29, ESYT1, FADS1, FADS2, FAM177A1, FIBP, FKBPL, FYCO1, GALC, GBA1, GCH1, GDPD3, GIN1, GPANK1, GPR65, GPX1, GPX3, HECTD4, HHEX, HLA-DQA1, HLA-DQA2, HLA-DQB1, HLA-DQB2, HLA-DRA, HLA-DRB1, HOXA1, HOXA2, HOXA3, HOXA4, HOXA5, HSPA1B, HSPE1, ICAM1, ICOSLG, IL18R1, IL18RAP, IL27, INO80E, INPP5E, IRF5, ITGAL, KIAA0319L, LBH, LGALS9, LNPEP, LRRK2, LST1, LTBR, LY6G6C, MALT1, MANBA, MAP3K8, MAPK3, MAPRE1, MIB2, MMEL1, MSTO1, MTX1, MUC1, MUS81, MYL6, NCKIPSD, NDFIP1, NDST2, NFATC2IP, NFKB1, NOD2, NPIPB13, NRBP1, NSG2, NUDT22, OTUD3, P4HA2, PADI4, PANK4, PARK7, PFKFB3, PLAU, PLCB3, PLCL1, POGLUT1, PPIP5K2, PPM1F, PPP1R1B, PPP2R3C, PRDX5, PRKCB, PRKCQ, PRORP, PRXL2B, PSMA6, PTGER4, PTPN11, PTPN2, PTPN22, PTPRC, PUS10, PXK, RALGAPA1, REV3L, RGS1, RNASET2, RNF40, RNF5, RNFT1, RPS26, RPS6KA2, RPS6KA4, SAMD4A, SAMD9L, SEC16A, SEC24C, SEPHS2, SERINC3, SF3B1, SGF29, SGIP1, SIRAL2, SKAP2, SKIC2, SLC22A5, SLC35E2B, SLC44A4, SLC9A4, SNAPC4, SNX20, SP140, SRP54, STARD3, STARD7, STAT3, STAT4, STX4, SULT1A2, SULT1A4, SUOX, THBS3, TIMMDC1, TMEM116, TMEM39A, TNF, TNFRSF14, TNFRSF1A, TNFSF15, TNIP1, TOP3B, TRAF1, TRAF3IP2, TRMT112, TRPT1, TTPAL, TUBD1, TUBG2, TUFM, TYK2, UBA7, UBE2L3, UBLCP1, UPK3A, VPS50, WDR6, YPEL1, YPEL3, YY1AP1, ZC3H12C, ZCCHC10, ZFP91, ZGLP1, ZNF831

Column: 41467_2023_36897_MOESM11_ESM.xlsx-Table_S8-Unnamed_12
Caption: consequence and diverse regulatory evidence (Fig. 1c and Supplementary Data 7). The analysis identified 1**8**  Supplementary Data 8
Genes (211): ABHD6, ADCY3, AGO4, AMT, AMZ1, ANKRD36C, ANKRD55, ANKRD65, APOBR, APOM, ARFRP1, ARIH2, ARPC2, ATAD3B, ATG16L1, ATP6V1G2, ATRAID, AURKAIP1, B3GALT6, BACH2, BCL2L15, BLK, BLTP1, BOLL, C17orf67, C1orf159, C5, CALML6, CARD9, CAST, CCDC88B, CD40, CD6, CDK11A, CDK11B, CDK12, CFAP141, CFL1, CISD2, CLIC1, CLN3, CNTRL, COQ10A, CORO1A, CPTP, CTSW, CYP21A2, DAP, DDX6, DGKE, DNMT3B, DOK6, EFCAB8, EFEMP2, EIF2B4, EIF3C, EIF3CL, ELMO1, ENTR1, ERAP1, ERAP2, ERBB3, FADS1, FADS2, FADS3, FAM177A1, FLRT1, GALC, GBA1, GCA, GCH1, GDF11, GDPD3, GLS, GNA12, GNAS, GNG11, GPR18, GPR183, GPR65, GSDMB, HLA-DQA2, HLA-DQB1, HLA-DQB2, HSPD1, IKZF3, IL2RA, IL5, IL6R, IL6ST, INO80E, INPP5E, JAZF1, KIN, KRTCAP3, LAMB2, LPXN, LST1, LTBR, MANBA, MAP4K4, MAPKAPK5, MAPRE1, MARS2, MIB2, MMEL1, MMP23B, MRPL20, MYRF, NAA25, NDST2, NELFE, NEO1, NFATC2IP, NFKB1, NFKBIL1, NOD2, NPIPB13, ORMDL3, OTUD3, PADI4, PANK4, PARK7, PER3, PMPCA, POGLUT1, PPP2R3C, PRDX5, PRRC2A, PRXL2B, PTGER4, PTPN22, PYGM, RAB14, RFTN2, RIBC2, RNASET2, RNF5, RNFT1, RPP14, RPS26, RPS6KA2, RPS6KB1, SAMD9L, SBK1, SCNN1D, SEMA4C, SERINC3, SESN3, SF3B1, SGF29, SIRAL2, SKAP2, SKIC2, SLC22A4, SLC22A5, SLC2A4RG, SLC35E2B, SLC60A2, SLC9B1, SMC1B, SNAPC4, SNX20, SNX32, SP140, SP140L, SPNS1, STARD3, STARD7, STAT2, SULT1A2, SUOX, SYNPO2L, TAS1R3, TAX1BP1, TBX6, THBS3, THEM5, TMBIM1, TMEM116, TMEM127, TMEM216, TMEM258, TMPRSS3, TNFRSF14, TNFSF8, TNIP3, TOP3B, TRAF1, TRMT112, TTC34, TTPAL, TUFM, TYK2, UBA7, UBASH3A, UBE2D3, UBLCP1, UBXN4, USP40, VEGFB, VPS50, WDFY4, WDR6, YPEL3, YY1AP1, ZGLP1, ZNF438, ZNF688, ZNF768, ZNF831

Column: 41467_2023_36897_MOESM11_ESM.xlsx-Table_S8-Unnamed_17
Caption: consequence and diverse regulatory evidence (Fig. 1c and Supplementary Data 7). The analysis identified 1**8**  Supplementary Data 8
Genes (298): ABHD6, ACO2, ADCY3, AGER, AMT, AMZ1, ANKRD65, AP4B1, APEH, APOBR, ARAP1, ARFRP1, ASCC2, ATAD3B, ATG16L1, ATG5, ATP23, ATP6V1G2, ATRAID, B3GALT6, BAD, BLK, BLTP1, C1R, C4A, C4B, C5, CARD9, CCDC122, CCDC71, CCDC88B, CCL20, CCR1, CCR6, CD40, CD80, CDC37, CDK11A, CEP43, CFAP119, CIAO1, CLEC16A, CNPY2, CNTF, CNTRL, CPEB4, CPTP, CREM, CTSH, CTSW, CUL2, DAG1, DAP, DCLRE1B, DDAH2, DDX39B, DEXI, DGKD, DGKE, DHX40, DNAJC4, DNASE1L3, DOK6, DXO, EEF1AKMT3, EFEMP2, EHMT2, EIF2B4, EIF3C, ELMO1, ENTR1, ENTREP3, ERAP1, ERAP2, ERBB2, FADS2, FAHD2A, FAM167A, FAM177A1, FBXL20, FDPS, FDX2, FERMT3, FIBP, FKBP2, GALC, GATA3, GBA1, GCH1, GDPD3, GNA12, GPR183, GPR35, GSDMB, GSN, GTF3C2, HIRIP3, HLA-DMB, HLA-DQA1, HLA-DQA2, HLA-DQB1, HLA-DQB2, HLA-DRA, HLA-DRB1, HLA-DRB5, HSPA1A, HSPA1B, HSPA1L, HSPD1, ICAM4, ICOSLG, IDE, IFIH1, IFT172, IKZF3, IL18R1, IL19, IL1R2, IL2RA, INHBE, INO80E, INPP5E, INTS11, IRF5, IRF8, JAZF1, KCTD13, KEAP1, KIF11, KLHDC8B, L3MBTL2, LACC1, LAMTOR2, LCT, LGALS9, LNPEP, LPXN, LRRK2, LSM2, LST1, LTBR, MANBA, MAPK1, MAPK3, MAPRE1, MARS2, MIB2, MICB, MICOS10, MIEN1, MIMS1, MMP23B, MOB4, MRPL20, MSH5, MST1, MSTO1, MTMR3, MTX1, MUC1, NADK, NDFIP1, NELFE, NEO1, NICN1, NKD1, NRBP1, NUDT22, ORMDL3, OS9, OTUD3, PAM, PANK4, PARK7, PDGFB, PDHB, PGAP3, PHETA1, PHTF1, PLCB3, PLPPR2, PNKD, POFUT1, POFUT4, POGLUT1, POLR3H, PPIP5K2, PPM1F, PPM1G, PPP1R14B, PPP2R3C, PPP4C, PPT2, PRDX5, PRKCB, PRMT1, PRORP, PRR14, PSMA6, PTPN22, PUSL1, PXK, QPRT, RAB14, RANGAP1, RASGRP1, RBX1, RIBC2, RIMBP3B, RNASET2, RNF123, RNF40, RNF5, RNFT1, RPP14, RPS26, RTEL1, RUSC1, SAMD9L, SCHIP1, SEC16A, SEC24C, SERINC3, SGF29, SH2B3, SIRAL2, SKAP2, SKIC2, SLC2A13, SLC35E2B, SLC5A6, SLC60A2, SLX1A, SMC1B, SMG7, SNAPC4, SNX20, SNX32, SP110, SP140, SPNS1, SRP54, SSU72, STARD7, STAT2, SULT1A1, SULT1A4, SUOX, SYNGR1, TBX6, TEF, THADA, THBS3, THEMIS, TMBIM1, TMEM116, TMEM127, TMEM191C, TMEM258, TNFRSF14, TNFRSF18, TNPO3, TOP3B, TRAF1, TRAF3IP2, TRAFD1, TRIM25, TRIM46, TRMT112, TSFM, TTC34, TTPAL, TUBD1, UBA7, UBASH3A, UBE2D3, UBE2L3, UBE2L6, UBXN4, UQCR10, USP19, USP4, USP40, VARS1, VEGFB, VWA7, WDR6, XPNPEP3, XRCC6, YPEL1, YY1AP1, ZBTB12, ZFP36L2, ZFP91, ZNF365, ZNF438, ZNF785, ZSWIM8

Column: 41467_2023_36897_MOESM11_ESM.xlsx-Table_S8-Unnamed_22
Caption: consequence and diverse regulatory evidence (Fig. 1c and Supplementary Data 7). The analysis identified 1**8**  Supplementary Data 8
Genes (473): AAMP, ABCD2, ACAP3, ACKR5, ADCY3, ADO, AGBL5, AGER, AGPAT1, ALDH2, AMT, AP4B1, APOBR, ARFRP1, ARHGAP9, ARHGEF25, ARHGEF6, ARIH1, ARPC2, ASCC2, ASTL, ATAD3A, ATAD3B, ATAD3C, ATF6B, ATG16L1, ATP23, ATP2A1, ATP5MF, ATP6V1G2, ATRAID, ATXN2L, AURKAIP1, B3GALT6, BAG6, BATF2, BBS12, BCL2L15, BCS1L, BLK, BMP4, BOLA2, BOLA2B, BRD2, BRMS1, BRMS1L, C17orf67, C1orf53, C2, C3orf62, C4B, C5, CAD, CARD9, CCDC122, CCDC71, CCL19, CCNA2, CCNL2, CCNY, CCR1, CCR2, CCR3, CCR6, CCR7, CCR9, CCRL2, CD226, CD27, CD276, CD28, CD40, CD74, CDC37, CDC6, CDK11A, CDK11B, CDK2, CDK4, CENPM, CENPO, CEP43, CFAP119, CFB, CFL1, CGREF1, CIAO1, CISD2, CLEC16A, CLIC1, CLIC6, CLN3, CNTF, CNTRL, COL7A1, COMMD1, COQ10B, CPEB3, CPSF4, CPTP, CREM, CRY1, CS, CTSH, CTSW, CUL2, CXCR1, CXCR2, CYP21A2, DAP, DCTPP1, DDX39B, DENND1B, DGKD, DNAJC27, DNLZ, DTX4, DUSP12, DVL1, DXO, E2F1, EEF1AKMT3, EFCAB8, EFEMP2, EFNA1, EGFL8, EHD1, EIF3C, EIF5B, ENTR1, ENTREP3, EP300, ERAP1, ERAP2, ERBB3, ESYT1, ETS2, FADS1, FADS2, FAHD2A, FAM111B, FAM167A, FAM177A1, FASLG, FBRS, FBXL20, FIBP, FKBP2, FKBPL, FNDC10, GABRD, GALC, GARRE1, GBA1, GCH1, GDPD3, GJB3, GLS, GNA12, GNB1, GNG11, GPAT2, GPBAR1, GPR137, GPR65, GPX1, GSDMB, HECTD4, HIPK1, HIRIP3, HLA-DQA1, HLA-DQA2, HLA-DQB1, HLA-DQB2, HLA-DRA, HLA-DRB1, HLA-DRB5, HOXA1, HOXA2, HOXA3, HOXA4, HSD17B6, HSPA1L, HSPD1, ICAM1, ICAM3, ICAM5, IDH3A, IL10, IL18R1, IL18RAP, IL23A, IL27, IL33R, IL6R, ILF3, IMPDH2, INO80E, INPP1, INPP5E, INSYN1, IPO9, IRF5, IRGM, ITGAL, ITPRIPL1, KANSL3, KEAP1, KIAA0319L, KIF21A, KIN, KMT2A, KRABD5, KRTCAP3, L3MBTL2, LAT, LGALS9, LIF, LIME1, LNPEP, LRIG2, LRRK2, LSM14A, LSM2, LTA, LTBR, LY6G6C, LYRM2, LYRM9, MAFK, MAP3K8, MAP4K4, MAPK1, MAPK3, MAPRE1, MAZ, MBIP, MESP1, MIB2, MICB, MMEL1, MMP23B, MRPL20, MSH5, MST1, MTMR3, MTX1, MUC1, MUS81, MYL6, MYLK2, MYO1A, NAA80, NABP2, NACA, NADK, NCAPH, NCR3, NDFIP1, NDST2, NEK7, NEO1, NF2, NFKB1, NLK, NOD2, NOL4L, NPIPB11, NPIPB6, NPIPB7, NRBP1, NSG2, NTN5, ORAI3, ORMDL2, ORMDL3, OS9, OTUD3, P4HTM, PA2G4, PADI4, PALB2, PAN2, PANK4, PARK7, PBX2, PBXIP1, PCP4, PDHB, PERP, PGAP3, PKIG, PKLR, PLCB3, PLCL1, PMEL, PMPCA, PNKD, POFUT1, POFUT4, POGLUT1, POLR3H, PPIF, PPIP5K2, PPM1B, PPM1F, PPM1G, PPOX, PPP1R15A, PPP2R3C, PPT2, PRDX5, PRIM1, PRKCB, PRKCQ, PRORP, PRR14, PRRT2, PRSS36, PRSS8, PRXL2B, PSMB2, PSMD5, PTGES3, PTPN11, PUSL1, PYGM, PYGO2, QPRT, QRICH1, RABEP2, RAD50, RANGAP1, RBM4, RBX1, REV3L, RFTN2, RHOA, RNASET2, RNF123, RNF40, RNFT1, RPA3, RPL3, RPP14, RPS26, RPS6KA4, RPS6KB1, SAMD4A, SAMD9L, SAMSN1, SCAMP3, SCNN1D, SDF4, SEC16A, SEMA4C, SEPHS2, SETD1A, SF3B1, SFPQ, SGF29, SH2B1, SIKE1, SIRAL2, SKAP2, SKIC2, SLC22A5, SLC25A17, SLC35E2B, SLC45A1, SLC5A2, SLC5A6, SLC60A2, SMAD3, SMARCC2, SMG7, SNAPC4, SNRNP200, SNX17, SNX32, SPN, SPNS1, SRP54, SSU72, ST13, STARD3, STMN3, STOM, STX4, SULT1A1, SULT1A2, SULT1A4, SUOX, SYNGR1, SYT11, TAOK2, TAS1R3, TBC1D10B, TBX6, TCTA, TCTN1, TEF, TEKT2, THBS3, THRAP3, TIMM29, TIMMDC1, TLCD3B, TMBIM1, TMEM116, TMEM138, TMEM240, TMEM258, TNFRSF14, TNFRSF18, TNFRSF4, TNFRSF6B, TNFRSF9, TNFSF15, TNFSF8, TNIP1, TNXB, TOP3B, TRAF1, TRAF3IP2, TRAPPC3, TRIM46, TRMT112, TRRAP, TSFM, TSPAN31, TTLL4, TUBD1, TUFM, TYK2, UBA7, UBAC2, UBASH3A, UBE2D3, UBE2J2, UBE2L3, UBLCP1, USP19, USP4, USP40, USP48, UTS2, VARS1, VPS50, VPS51, VWA7, WDR6, WHR1, WIPF2, XPNPEP3, XRCC6, YDJC, YPEL3, ZBTB46, ZC3H10, ZC3H7B, ZFP36L2, ZFP91, ZFTA, ZMYM4, ZNF426, ZNF629, ZNF689, ZNF747, ZNF764, ZNF768, ZNF771, ZNF785
